Paper: PMC12366375
Gene lists read by software from the paper's tables and supplementary files (Rummagene). Names were converted to human gene symbols, whatever the organism studied; row order is not kept.

Column: 12967_2025_6939_MOESM1_ESM.docx-0-Gene
Genes (5): GAPDH, DDIT4, TXNIP, NLRP3, IL6
